Source: Rummagene, which extracts columns of genes from supplementary tables. Genes are given as human symbols even where the study used another organism, and not in the table's order.

Genes (16): EPCAM, EXO1, FAP, MLH1, MLH3, MSH2, MSH3, MSH6, MUTYH, NTHL1, PMS2, POLD1, POLD2, POLE, SMAD4, STK11
Column: jcav10p0643.nxml--Disease
Caption: HNPCC-related susceptibility genes mainly belong to the families of DNA MMR genes such as MLH**1**  Common Susceptibility Genes of HNPCC and FAP and related hot mutation sites identified in the past five yearsHNPCCEPCAMEXO1MLH1MLH3MSH2MSH3MSH6MUTYHPMS2POLD2SMAD4FAPNTHL1POLD1POLESTK11

Paper: PMC6360424
